Paper: PMC10310742
Source: Rummagene, which extracts columns of genes from supplementary tables. Genes are given as human symbols even where the study used another organism, and not in the table's order.

Column: 41698_2023_415_MOESM1_ESM.pdf-0-APOH
Caption: and validation cohorts, we included 84 patients from the TARGET-OS database, 47 patients from GSE2**1**  Supplementary materials
Genes (35): PDGFA, SLCO2A1, TIMP1, STC1, LUM, FGFR1, LPL, KCNJ8, PGLYRP1, POSTN, VEGFA, LRPAP1, VTN, SERPINA5, S100A4, THBD, VAV2, OLR1, PF4, JAG1, SPP1, PTK2, COL5A2, VCAN, CCND2, FSTL1, CXCL6, NRP1, TNFRSF21, COL3A1, JAG2, ITGAV, APP, MSX1, PRG2

Column: 41698_2023_415_MOESM1_ESM.pdf-1-ID
Caption: and validation cohorts, we included 84 patients from the TARGET-OS database, 47 patients from GSE2**1**  Supplementary materials
Genes (31): EPHB3, WDFY4, ARSJ, MMP2, GNA15, ITK, CACNA1E, WDR72, NCKAP1L, LOXL1, TMCC2, ARL11, WAS, IFITM5, SOST, CYFIP2, SYT12, GNG4, PTN, COL8A2, EGFR, CHMP4C, TSPAN18, GFPT2, COL22A1, GNG12, CDK6, ANXA13, H2BC26, OPN3, CYTH4

Column: 41698_2023_415_MOESM1_ESM.pdf-22-Immune_cell_Genes_Steps
Caption: and validation cohorts, we included 84 patients from the TARGET-OS database, 47 patients from GSE2**1**  Supplementary materials
Genes (39): IFNA8, IFNA4, HSPA6, TGFB1, HSPA9, IFNB1, IFNA17, IFNA7, IFNE, HSP90AB1, HSPA12B, IFNA14, IFNW1, IFNA21, HSPA1A, HMGB1, HSPA13, HSPA4, IFNA2, ANXA1, HSPA8, TNF, PDIA3, HSPA12A, IFNA13, HSPA5, HSPA1B, IFNA10, HSPA14, CALR, IFNA6, HSP90B1, IL10, HSP90AA1, CXCL10, IFNA5, IFNA16, HSPA2, IFNA1

Column: 41698_2023_415_MOESM1_ESM.pdf-23-IL1A
Caption: and validation cohorts, we included 84 patients from the TARGET-OS database, 47 patients from GSE2**1**  Supplementary materials
Genes (43): B2M, TLR7, TNFSF4, NT5C, IFNA8, TLR6, IL1B, TLR3, TNFRSF9, IL4, IFNA4, TLR2, IFNA17, IFNA10, TNFRSF4, IFNA7, IFNA1, TLR1, IFNA5, CD28, TLR9, IL13, IFNA21, TLR8, TLR4, TNFSF9, CD247, HMGB1, TLR5, TLR10, CD40LG, CD3G, CD3D, IL10, IFNA16, CD3E, IFNA2, IFNA14, CD40, IFNA6, HLA-A, IFNA13, TAP1

Column: 41698_2023_415_MOESM1_ESM.pdf-24-CD27
Caption: and validation cohorts, we included 84 patients from the TARGET-OS database, 47 patients from GSE2**1**  Supplementary materials
Genes (41): RAET1G, TNFSF14, MICB, TNFRSF18, LAIR1, VSIR, CD70, CD40, SLAMF8, CD58, ICOS, ICOSLG, PDCD1LG2, CD2, HAVCR1, TIMD4, HAVCR2, CD48, CD274, CTLA4, CRTAM, CD226, LGALS9, MICA, CD160, TNFRSF8, BTLA, TNFRSF25, KLRK1, SLAMF9, TNFSF18, TNFSF15, SLAMF6, TNFSF8, PDCD1, TNFRSF14, SLAMF1, SLAMF7, CD40LG, RAET1E, CADM1

Column: 41698_2023_415_MOESM1_ESM.pdf-25-TIMD4
Caption: and validation cohorts, we included 84 patients from the TARGET-OS database, 47 patients from GSE2**1**  Supplementary materials
Genes (34): CCR7, CXCR5, CXCR2, CXCL1, CCL24, CXCL16, NECTIN3, CCL20, CCL3, IL12B, CCL11, CCL5, CXCL5, CCL4, CCL26, CCL21, CCL2, CSF1, CXCL13, CCL7, CCR5, CD48, CD244, CCL19, TIGIT, IL12A, CXCL9, CXCL2, CXCL10, LAG3, CX3CL1, IL2, CXCL11, CXCR3

Column: 41698_2023_415_MOESM1_ESM.pdf-26-CXCL3
Caption: and validation cohorts, we included 84 patients from the TARGET-OS database, 47 patients from GSE2**1**  Supplementary materials
Genes (27): STAT1, CCL28, CXCR5, CCL21, CXCR4, CCL19, CXCL6, CCR6, CXCL11, CCL5, CXCR3, CXCL13, CCL1, CCL20, CCL3, CXCL10, CXCL9, CCL22, CCR4, CXCL5, CXCL12, CXCL8, CCL17, CCR10, CX3CL1, CCR7, CCL4

Column: 41698_2023_415_MOESM1_ESM.pdf-27-IRF5
Caption: and validation cohorts, we included 84 patients from the TARGET-OS database, 47 patients from GSE2**1**  Supplementary materials
Genes (21): KLF2, TNFSF4, ITGB2, ICAM1, TNFSF9, DNMT1, ICOSLG, B2M, CD70, CD28, EDNRB, TNFRSF4, CD40LG, HLA-A, CD27, CD40, ICOS, VEGFA, TNFSF14, EZH2, TNFRSF9

Column: 41698_2023_415_MOESM1_ESM.pdf-28-TAP1
Caption: and validation cohorts, we included 84 patients from the TARGET-OS database, 47 patients from GSE2**1**  Supplementary materials
Genes (29): PDCD1, TP53, LAG3, MICA, HAVCR2, MDM2, SMC3, NOS1, VTCN1, GZMB, CTLA4, IL10, CCL28, IDO1, MAGEA4, BTLA, ARG2, ARG1, PRF1, PDCD1LG2, NOS3, NOS2, CD274, MICB, TGFB1, IFNG, VSIR, BIRC5, IDO2
